Paper: PMC4449286
Source: Rummagene, which extracts columns of genes from supplementary tables. Genes are given as human symbols even where the study used another organism, and not in the table's order.

Column: nihms683309.pdf-1-Gene
Genes (17): ASH1L CCDC88C CDC42BPB CGNL1 CIBAR2 CUL7 DMXL2 GIGYF2 GRIK5 HECW2 P4HA2 PHRF1 RAB43 RBM27 TBC1D31 TET2 ZNF462
